Paper: PMC12044986
Gene lists read by software from the paper's tables and supplementary files (Rummagene). Names were converted to human gene symbols, whatever the organism studied; row order is not kept.

Column: 13058_2025_2026_MOESM2_ESM.docx-1-Table_S2_AUC_of_baseline_gene_expression_for_predicting_pathological_response
Genes (18): DLGAP1 PM20D2 RCL1 MID1 PSAT1 TAF4B INTS6L ZNF695 PUM3 L3MBTL4 LARGE2 SOX6 CYB5R2 PRKX LBR TRDMT1 PSRC1 CENPW

Column: 13058_2025_2026_MOESM2_ESM.docx-2-Table_S3_Univariate_analysis_of_baseline_gene_expression_for_survival_outcomes
Genes (8): TRMT11 NHSL1 CDCA3 REPS1 COLEC12 LBR ZNF695 RAVER2
